Source: Rummagene, which extracts columns of genes from supplementary tables. Genes are given as human symbols even where the study used another organism, and not in the table's order.

Genes (10): AXIN2 FZD1 HEY1 JAG1 JAG2 NOTCH1 NOTCH2 NOTCH3 NOTCH4 TCF3
Column: 12917_2014_Article_309.pdf-5-Gene

Paper: PMC4302101
